Source: Rummagene, which extracts columns of genes from supplementary tables. Genes are given as human symbols even where the study used another organism, and not in the table's order.

Genes (2303): AACS, AARS2, ABCA3, ABCA7, ABCB6, ABCC10, ABCC3, ABCC5, ABHD11, ABHD16B, ABHD8, ABL1, ABLIM2, ABTB1, ACADM, ACAP2, ACAP3, ACD, ACER1, ACOT9, ACP4, ACP6, ACSL1, ACSL3, ACTA1, ACTB, ACTG1, ACTL6A, ACTN4, ACTRT2, ACY1, ADAD2, ADAM8, ADAMTS10, ADAMTS14, ADAMTS2, ADAMTS7, ADARB1, ADARB2, ADAT3, ADCK2, ADCY6, ADCY7, ADCYAP1R1, ADGRA1, ADGRB2, ADGRG1, ADGRG2, ADORA2B, ADPRH, ADPRS, ADRA2A, ADRA2C, ADSS1, AEBP1, AFAP1, AFAP1L2, AGA, AGAP1, AGAP3, AGBL2, AGO2, AGPAT4, AGRN, AGXT2, AHNAK2, AIF1L, AIFM1, AIP, AIRE, AJAP1, AK8, AKTIP, ALDH1A3, ALDH1B1, ALDH4A1, ALG12, ALLC, ALMS1, ALOX12B, ALOX15B, ALOXE3, ALPG, ALPL, ALPP, ALX4, AMT, AMZ1, AMZ2, ANGPTL2, ANGPTL6, ANHX, ANKDD1A, ANKRD13B, ANKRD13D, ANKRD2, ANKRD40, ANKRD46, ANO1, ANO7, ANO8, ANO9, ANP32E, AP1M2, AP1S1, AP2A1, AP5Z1, APBA2, APC2, APLN, APMAP, APOA2, APOBEC1, APOBEC3D, APOBEC3F, APOO, APOOL, ARC, ARF6, ARHGAP40, ARHGAP45, ARHGAP8, ARHGDIA, ARHGEF10, ARHGEF10L, ARHGEF11, ARHGEF2, ARID3A, ARID5A, ARL4D, ARL5C, ARL8B, ARPC2, ARRDC2, ARSA, ARSI, ARVCF, ASB8, ASCC3, ASCL2, ASF1B, ASH2L, ASIP, ASPHD1, ATAD3A, ATAD5, ATG10, ATG101, ATG4B, ATG9B, ATP12A, ATP13A1, ATP2A1, ATP2B2, ATP2C2, ATP4B, ATP5F1D, ATP5MC1, ATP5MC2, ATP5MJ, ATP6V0A4, ATP6V1C2, ATP6V1E1, ATP6V1F, ATP8B2, ATP8B3, ATP9B, ATXN3L, ATXN7, ATXN7L3, AVIL, AXIN1, AZU1, B3GALT6, B3GLCT, B3GNT8, B4GALNT1, B4GALNT4, BAG3, BAIAP2, BAIAP2L1, BAIAP2L2, BAP1, BCAR3, BCAT2, BCKDHB, BCL6B, BCOR, BCORL1, BCR, BDH1, BEST2, BET1L, BEX2, BHLHA15, BHLHE23, BHLHE40, BID, BIN1, BLCAP, BNC2, BOC, BORCS8-MEF2B, BRAT1, BRD1, BRMS1L, BSG, BTBD2, BTBD6, BTN2A1, BTN3A3, BUD23, C10orf105, C11orf24, C12orf57, C14orf180, C17orf67, C19orf18, C19orf25, C19orf33, C1QA, C1QL1, C1QL4, C1QTNF12, C1QTNF6, C1QTNF8, C1orf159, C2CD2, C2orf81, C5orf63, C6orf58, C8orf74, CA4, CAB39, CABLES2, CABP1, CABP5, CABP7, CACFD1, CACNA1E, CACNA1F, CACNA1G, CACNA1H, CACNB3, CACNG1, CACNG4, CACTIN, CADM1, CALB2, CALCOCO1, CALML4, CALML5, CALML6, CALR3, CALY, CAMK1D, CAMSAP1, CAMSAP3, CANX, CAPN1, CAPN11, CARD10, CARD19, CARHSP1, CARM1, CARMIL2, CARS1, CASKIN1, CASP9, CAT, CATSPER1, CATSPERD, CBARP, CBR3, CBX2, CBX6, CBX8, CC2D1A, CCDC124, CCDC154, CCDC40, CCDC8, CCDC85C, CCDC86, CCDC91, CCKAR, CCL17, CCL24, CCN1, CCNF, CCNP, CCT8L2, CD19, CD22, CD248, CD300A, CD5, CD58, CD6, CD7, CD72, CD81, CD82, CD9, CDC16, CDC25C, CDC42BPG, CDC42EP1, CDC42EP3, CDCA4, CDH23, CDH24, CDH3, CDHR1, CDIPT, CDK10, CDKL5, CDKN1C, CDKN2A, CDT1, CDX2, CDX4, CEACAM16, CEACAM19, CEACAM8, CEBPA, CEBPB, CELA2B, CELA3B, CELF4, CELF5, CELSR3, CEND1, CENPF, CENPU, CEP170B, CEP41, CERCAM, CES1, CETN2, CETN3, CFAP410, CFD, CGB1, CGB2, CGREF1, CH25H, CHAT, CHCHD2, CHD5, CHFR, CHID1, CHL1, CHMP4B, CHMP6, CHRNA4, CHRND, CHRNE, CHST12, CHST13, CHST15, CIB4, CIITA, CIMAP1A, CIMAP1D, CITED4, CKAP5, CKB, CKLF, CKM, CKS2, CLCN4, CLCN6, CLDN14, CLDN15, CLDN3, CLEC17A, CLEC1A, CLEC3B, CLEC4M, CLEC7A, CLIC4, CLIP2, CLMP, CLN6, CLSTN1, CLUH, CMIP, CMTM4, CMTM6, CNFN, CNGA2, CNIH2, CNN1, CNN2, CNNM4, CNOT6, CNP, CNTN2, COL15A1, COL16A1, COL18A1, COL1A1, COL27A1, COL5A1, COL6A2, COL7A1, COLEC11, COLGALT1, COPRS, COQ9, CORO1C, CORO2A, CORO2B, CORO6, COX5B, CPA1, CPLX1, CPLX2, CPLX3, CPNE6, CPSF1, CR2, CRABP1, CRACR2B, CRAMP1, CRB2, CREB3L1, CRELD1, CRELD2, CREM, CRIP1, CRIP2, CRK, CRTC1, CRYAA, CRYAB, CSF2RB, CSF3R, CSK, CSNK1D, CSNK1G2, CSNK2A3, CSPG4, CST7, CST9, CSTPP1, CTDSP2, CTIF, CTSB, CTU2, CWH43, CXCR3, CYB5D2, CYP2A6, CYP2C19, CYP2D6, CYP2F1, CYP2S1, CYP2W1, CYP3A4, CYP3A43, CYP4F12, CYS1, CYSTM1, CYTH1, CYTH2, DACH2, DACT2, DACT3, DAGLA, DAGLB, DAZAP1, DBP, DCSTAMP, DCUN1D3, DDI2, DDN, DDO, DDX11, DDX25, DEF8, DEFB1, DEFB115, DEFB116, DEFB125, DEFB126, DEFB130A, DEFB132, DEGS2, DELE1, DENND3, DENND6B, DERL3, DES, DGAT1, DGAT2, DGKA, DGKZ, DHH, DHRS9, DHX15, DIAPH1, DIP2C, DIPK1B, DIPK1C, DIXDC1, DLK1, DLL1, DMBT1, DMRT2, DMRTC2, DMTN, DNAH1, DNAH12, DNAJB13, DNAJB5, DNAJB8, DNAJC5, DNASE1L2, DNASE2, DNLZ, DNMT3A, DNMT3B, DOCK6, DOK3, DOP1B, DOT1L, DPH7, DPM3, DPP9, DPRX, DPYSL4, DRC7, DRG1, DSG2, DTYMK, DUOX2, DUOXA2, DUSP1, DUSP22, DUSP26, DUSP29, DVL1, DYNC1LI1, DYNC2I2, E2F4, EBP, ECHDC3, ECI1, ECSIT, EDAR, EDN2, EFCAB7, EFCC1, EFNA2, EGLN2, EHD1, EI24, EIF1AX, EIF2S1, EIF3B, EIF3G, EIF4E3, EIF4ENIF1, ELAPOR1, ELF4, ELN, ELOVL3, EMC6, EMILIN3, EML3, EMP2, EN1, ENDOV, ENG, ENGASE, ENO1, ENO4, ENOX2, ENTPD2, ENTPD5, ENTPD6, EOLA1, EPB41L3, EPN1, EPO, EPPK1, EPS8L1, EPS8L3, ERCC2, ERCC6L, ERFE, ERGIC1, ERI3, ERVV-1, ERVV-2, ESX1, ESYT3, ETFRF1, ETNK2, ETV3L, ETV5, EVA1C, EVI5L, EVX2, EXOC3L1, EXOC7, EXOSC2, EXOSC5, EXTL1, EYA2, F10, F11, F11R, F12, F2, F2RL3, F5, FAAP20, FABP7, FADD, FAIM2, FAM110A, FAM156A, FAM156B, FAM174C, FAM180A, FAM209B, FAM20C, FAM241B, FAM50A, FAM53A, FAN1, FANCF, FANCG, FASTKD3, FAT1, FAT4, FATE1, FBN3, FBP2, FBRS, FBXL22, FBXO2, FBXO21, FBXO4, FERMT1, FEZ1, FFAR1, FFAR3, FFAR4, FGD2, FGF17, FGF21, FGF22, FGF6, FGFR1, FGFRL1, FHOD1, FIBCD1, FIBIN, FIS1, FKBP11, FKBP4, FLG, FLNA, FLRT1, FLT4, FMN1, FOXA1, FOXB2, FOXC2, FOXD2, FOXF1, FOXG1, FOXJ1, FOXL1, FOXM1, FOXN4, FOXO6, FOXS1, FPGS, FRMD1, FRMPD3, FRMPD4, FRRS1L, FSCN1, FSD1L, FUCA1, FUT4, FUT5, FUZ, FXYD2, FXYD5, FXYD6, FXYD7, FZD1, FZD10, GAA, GAB2, GAB4, GABBR2, GABRA4, GABRB1, GABRD, GADD45B, GAK, GAL3ST2, GAL3ST3, GALNT15, GALNT9, GALR1, GANAB, GAS2, GAS7, GATA2, GATA3, GATA4, GATA5, GATD1, GATD3, GBA1, GBF1, GBGT1, GBP1, GBP2, GBX2, GCGR, GCNA, GDF6, GDF7, GDPD5, GEMIN4, GET3, GGA1, GGTLC1, GINS2, GJB4, GJB5, GKAP1, GLB1L2, GLI3, GLI4, GLOD4, GLYATL2, GLYCTK, GMEB2, GMFG, GMIP, GML, GNAS, GNB1L, GNG13, GNL3L, GOLGA3, GOT1, GP1BA, GP9, GPAM, GPBAR1, GPC1, GPER1, GPIHBP1, GPR108, GPR12, GPR132, GPR142, GPR146, GPR17, GPR174, GPR50, GPR83, GPR88, GPRASP1, GPRC5A, GPRC5B, GPRC5C, GPRIN2, GPSM1, GPT2, GPX4, GREM1, GRIK3, GRIN1, GRIN2C, GRIN2D, GRIN3B, GRK2, GRK6, GRK7, GRM4, GRTP1, GRWD1, GSDMD, GSE1, GSG1L, GSTO1, GSTO2, GSTT2B, GSX1, GTF2IRD1, GTPBP3, GUCY2D, GUCY2F, GYG2, GZMM, H1-1, H1-3, H1-8, H2AC25, H2AC8, H2BC9, H2BW2, H3-3A, H3-4, H3C1, H3C6, H4C1, H4C3, H4C7, H6PD, HAAO, HACD1, HACE1, HAMP, HAND2, HAPLN4, HAUS8, HCFC1, HCK, HCN2, HDAC11, HEBP2, HECA, HELZ, HES2, HEXD, HEYL, HGS, HID1, HIF1AN, HIP1, HIP1R, HIPK2, HM13, HMG20B, HMX1, HNF1A, HNF1B, HNRNPA1, HNRNPL, HNRNPM, HOGA1, HOMER2, HOOK2, HOXA7, HOXB5, HOXC11, HOXD10, HOXD11, HOXD12, HOXD13, HOXD8, HPCAL1, HPCAL4, HPDL, HR, HRAS, HRC, HSD17B14, HSD17B7, HSD3B7, HSPA8, HSPA9, HSPB1, HUWE1, HYCC1, HYI, IAH1, IBA57, ICAM3, ICAM4, ICOSLG, ID1, IDH2, IDH3G, IDS, IDUA, IFFO2, IFI35, IFITM1, IFITM2, IFITM3, IFNA5, IFNGR2, IFNL2, IFNL3, IFT140, IFT22, IGDCC3, IGDCC4, IGFBP2, IGFBP6, IGFBPL1, IGIP, IGSF1, IHH, IL12RB1, IL17RA, IL17RC, IL18BP, IL1B, IL1RAPL2, IL22RA1, IL32, ILKAP, INF2, INHA, INPPL1, INSL3, INSR, INTS8, IPCEF1, IQCE, IQSEC1, IQSEC2, IRAK1, IRAK4, IRF5, IRS4, IRX3, IRX4, ISG20L2, ISYNA1, ITGAD, ITGAE, ITGAL, ITGAM, ITGAX, ITGB1BP2, ITGB2, ITGB7, ITLN2, ITM2A, ITPKA, IZUMO1, JAK3, JAKMIP3, JUN, JUP, KAT5, KAZALD1, KAZN, KBTBD6, KBTBD7, KCNA7, KCNAB2, KCNC1, KCNG1, KCNG4, KCNH3, KCNH5, KCNIP2, KCNIP4, KCNJ12, KCNJ5, KCNK17, KCNK18, KCNK9, KCNMA1, KCNMB1, KCNQ2, KCNQ4, KCNS2, KCNT1, KDM4A, KDM4C, KDR, KHK, KIAA0513, KIAA2013, KIDINS220, KIF11, KIF17, KIF25, KIF26A, KIF9, KIFAP3, KIRREL1, KLF11, KLF15, KLF16, KLF2, KLF4, KLHDC7A, KLHL12, KLHL27, KLHL6, KLHL9, KLK1, KLK6, KMT5B, KNCN, KRABD2, KRABD3, KRABD4, KRAS, KRT81, KRTAP10-1, KRTAP19-7, KRTAP22-2, KRTCAP2, LAG3, LAIR2, LAPTM4B, LASP1, LAT, LBX1, LBX2, LCE5A, LCN10, LCN2, LCN8, LDB2, LDLR, LDLRAP1, LEF1, LEFTY2, LENG1, LFNG, LGALS1, LGALS3, LGALS8, LGALS9, LGR6, LHFPL7, LHPP, LHX3, LHX6, LIF, LILRA4, LILRB5, LIMK1, LIMS2, LIN9, LINGO3, LIPA, LIPE, LIPK, LIPN, LIPT2, LMAN1L, LMNB2, LMOD1, LMTK1, LMTK3, LMX1A, LNPK, LONP1, LONRF3, LPAR2, LPCAT1, LRFN2, LRIT2, LRP1, LRP5, LRP8, LRRC25, LRRC26, LRRC3, LRRC41, LRRC45, LRRC52, LRRC8E, LRRN4, LRTM2, LSM10, LSM7, LSP1, LUM, LY6D, LY6H, LYG1, LYL1, LYN, LYNX1, LYPD2, LYPD4, LYPD6B, LYZ, MACROD1, MADCAM1, MAFA, MAFF, MAFG, MAG, MAGEH1, MAK16, MAL, MAMDC4, MAN1B1, MAN1C1, MAN2B1, MAN2B2, MAN2C1, MAP1LC3B2, MAP6, MAP7D1, MAPK8IP2, MAPRE3, MARCKS, MARCKSL1, MARK4, MAST1, MAST3, MAU2, MBD3L1, MBOAT7, MC2R, MC5R, MCF2L, MCPH1, MDH1B, MED12, MED16, MED25, MEIOSIN, MEIS1, MEIS3, MEOX1, MEST, METRN, METRNL, METTL24, METTL25B, METTL4, MEX3D, MFSD2A, MGAT1, MGAT5B, MGST2, MICAL2, MICALL2, MIER2, MIF, MIGA2, MIMS1, MKNK1, MKNK2, MLC1, MLEC, MLLT1, MLLT6, MMEL1, MMP15, MMP17, MN1, MNT, MNX1, MOCS3, MOGAT2, MOGAT3, MORF4L1, MOS, MOXD1, MPC1, MPP1, MPPED1, MPZ, MPZL3, MRGPRD, MRGPRF, MRGPRG, MRI1, MRPL11, MRPL12, MRPL14, MRPL23, MRPL34, MRPL45, MRPL58, MRPS17, MRPS23, MS4A10, MS4A15, MSX1, MT1G, MT1H, MTCH1, MTCH2, MTF2, MTG1, MTHFR, MTMR11, MUC1, MUC4, MUC5B, MUC8, MVB12A, MVB12B, MYADM, MYDGF, MYL2, MYL6, MYL9, MYO15B, MYO18B, MYO1C, MYO1E, MYO9B, MYOD1, MYOM3, MYRF, NACA, NACC1, NACC2, NAIF1, NANOS2, NANOS3, NANS, NAPRT, NARF, NAT16, NAV1, NCAN, NCF4, NCKAP5, NCLN, NCOR2, NCR1, NCS1, NDUFA11, NDUFA6, NDUFB8, NDUFS6, NDUFS7, NDUFV3, NECTIN1, NEFH, NEK9, NELFB, NEMF, NEU4, NEURL4, NEUROG3, NFATC1, NFATC2, NFATC2IP, NFE2, NFIC, NFKB2, NFYB, NHLRC1, NID2, NIF3L1, NIFK, NINJ1, NKD2, NKIRAS2, NKPD1, NKX1-1, NKX2-5, NKX2-8, NKX3-2, NKX6-1, NKX6-2, NKX6-3, NLRP12, NLRP2, NLRP5, NLRP6, NLRP9, NMBR, NME6, NMNAT3, NNAT, NOC2L, NOC4L, NOD1, NOM1, NONO, NOS3, NOTCH1, NOVA2, NOXO1, NPAS2, NPAS4, NPB, NPEPL1, NPHP4, NPPA, NPPB, NPTXR, NPY4R, NQO1, NR2F1, NR4A1, NRARP, NRBP2, NRGN, NRIP2, NRN1, NRROS, NSDHL, NT5C, NT5C1A, NT5DC2, NTF3, NTHL1, NTN3, NUAK1, NUCB1, NUDT11, NUP210, NUP214, NUP50, NUP62CL, NUP98, OAT, OAZ1, OBSCN, OBSL1, ODAD1, ODC1, ODF2, ODF4, OFD1, OGA, OLFM1, OLFM2, OLFML2A, OLIG1, OLIG2, ONECUT1, ONECUT3, OPTC, OR10G7, OR10H2, OR1A2, OR1D5, OR1F1, OR1G1, OR2C1, OR2V2, OR4A47, OR4D9, OR4N4, OR7D2, ORM1, OSBPL5, OSBPL7, OSCAR, OSCP1, OSM, OSR1, OTOF, OTOP3, OTOS, OTUB1, OTX2, OXER1, OXLD1, P2RX5, P2RX6, P2RY11, P4HB, PABPC4, PABPN1L, PACSIN2, PAFAH1B1, PAK1, PAK6, PALM3, PANX2, PAPLN, PAPOLB, PAQR4, PARD6B, PARP16, PAX5, PBDC1, PCBP1, PCBP2, PCDH1, PCDH12, PCDH8, PCDHA11, PCDHA4, PCDHA7, PCDHB14, PCDHB15, PCDHB2, PCDHB3, PCDHB5, PCDHGA1, PCDHGA3, PCDHGA6, PCDHGB1, PCDHGB3, PCDHGC5, PCK2, PCNT, PCSK4, PCSK6, PDCD1, PDE9A, PDGFB, PDIA6, PDLIM7, PDS5A, PDZD4, PEBP1, PEBP4, PEDS1, PEF1, PEG3, PENK, PEX10, PFKL, PFN3, PGGHG, PGRMC1, PGS1, PHACTR3, PHF21B, PHF8, PHKA2, PHKG1, PHOX2A, PHOX2B, PHPT1, PHRF1, PI16, PIEZO1, PIGH, PIH1D1, PIK3R2, PIK3R3, PIK3R5, PIK3R6, PIM2, PIM3, PIN1, PIN4, PIP4P1, PITX2, PITX3, PIWIL4, PKD1, PKD2, PKN3, PKNOX1, PKNOX2, PKP1, PKP3, PLA1A, PLA2G12B, PLAC8, PLAGL2, PLCH2, PLCL1, PLCXD2, PLD4, PLEKHA4, PLEKHB1, PLEKHG2, PLEKHG5, PLEKHH3, PLEKHJ1, PLEKHO1, PLIN3, PLK5, PLOD3, PLPP2, PLPP6, PLXDC1, PLXNA1, PLXNA2, PLXNA3, PLXND1, PMEL, PMEPA1, PNKP, PNPLA6, PODNL1, POGZ, POLD2, POLD4, POLG, POLR1E, POLR1G, POLR2A, POLR2E, POLR3A, POLR3D, POLRMT, POMC, POP7, POU3F4, POU4F3, PPAN, PPAN-P2RY11, PPARA, PPFIA3, PPIA, PPIL2, PPIL3, PPM1F, PPP1R12C, PPP1R13B, PPP1R26, PPP1R35, PPP1R37, PPP1R9A, PPP1R9B, PPP2R1B, PPP2R5B, PPP3R2, PPP6R1, PRCC, PRCD, PRCP, PRDM11, PRDM15, PRDM16, PRDM7, PRDM8, PRELID3B, PRICKLE1, PRIMA1, PRKAG2, PRKAR1B, PRKAR2A, PRKCA, PRKCZ, PRKD2, PROC, PROK2, PROZ, PRR13, PRR5-ARHGAP8, PRR7, PRRX2, PRSS33, PRSS53, PRSS8, PRTFDC1, PRTN3, PRX, PRXL2B, PSAP, PSAPL1, PSG5, PSG6, PSMB11, PSMB4, PSMD5, PSPH, PSTPIP2, PTCH1, PTDSS2, PTF1A, PTGDR2, PTGES3, PTGS1, PTH2, PTH2R, PTK2B, PTOV1, PTPN7, PTPRF, PTPRG, PTPRH, PTPRJ, PTPRM, PTPRU, PTTG1IP, PURA, PUS1, PUS7L, PVR, PXDN, PXN, PXYLP1, PYDC1, PYGB, PYGM, PYM1, QRFP, QSOX2, RAB11FIP4, RAB14, RAB27B, RAB28, RAB33A, RAB42, RAB43, RAB5B, RAB8A, RABAC1, RABEP2, RABGAP1L, RABGGTB, RAC1, RACK1, RAD54L, RAET1L, RAG1, RAMP1, RANBP2, RANBP3, RANGAP1, RAP1GAP, RAP1GAP2, RARG, RARRES1, RASA3, RASEF, RASGEF1C, RASIP1, RASSF7, RB1CC1, RBBP4, RBFOX2, RBM10, RBM15, RBM3, RBM38, RBP4, RCOR1, REEP6, REM1, RER1, RETSAT, REXO1, RFC2, RFPL2, RFX1, RGCC, RGMA, RGN, RGS1, RGS11, RGS13, RGS14, RHBDD2, RHBG, RHCG, RHEBL1, RHOV, RHPN1, RIC8A, RIN2, RIOK1, RIPK4, RLIM, RND1, RNF11, RNF113B, RNF122, RNF125, RNF126, RNF128, RNF135, RNF138, RNF148, RNF152, RNF166, RNF186, RNF213, RNF223, RNF25, RNF4, RNH1, RNPS1, ROBO3, ROBO4, ROM1, RPH3A, RPL27, RPL27A, RPL29, RPL35, RPL36, RPLP1, RPS15, RPS16, RPS24, RPS3, RPS6KA2, RRAS2, RRBP1, RRP1, RRP7A, RSAD1, RSPH14, RTL1, RTN4, RTN4R, RTRAF, RXFP4, S100P, SAC3D1, SALL3, SAMD1, SAMD11, SAPCD2, SASH3, SAXO4, SC5D, SCAF11, SCAMP4, SCARF2, SCD5, SCGB1A1, SCGB2B2, SCGB3A1, SCIMP, SCNN1D, SCNN1G, SCO2, SCRT1, SCTR, SDC3, SDF2L1, SDF4, SDHC, SEC13, SEC14L1, SEC16A, SECTM1, SELENON, SERPINE1, SERPINH1, SERTAD1, SETD1B, SEZ6L2, SF3B5, SFT2D3, SFXN3, SGCA, SGSM2, SH2B2, SH2D2A, SH3BGR, SH3BP1, SH3BP2, SH3PXD2A, SHH, SHISA3, SHROOM4, SIGIRR, SIGLEC11, SIGLEC12, SIGLEC8, SIK1, SIM2, SIRT1, SIRT4, SIRT6, SIT1, SIX2, SIX5, SKI, SKIC8, SKOR1, SKOR2, SLC10A4, SLC12A7, SLC13A4, SLC16A11, SLC16A5, SLC16A8, SLC17A7, SLC18A2, SLC19A1, SLC1A6, SLC22A11, SLC22A12, SLC24A1, SLC25A10, SLC25A23, SLC25A33, SLC25A34, SLC25A39, SLC25A42, SLC25A53, SLC26A5, SLC26A6, SLC27A5, SLC29A3, SLC29A4, SLC2A1, SLC2A2, SLC2A6, SLC30A2, SLC33A2, SLC34A1, SLC35A2, SLC38A10, SLC38A12, SLC44A2, SLC45A1, SLC45A4, SLC46A3, SLC5A5, SLC6A18, SLC6A3, SLC6A6, SLC6A7, SLC7A10, SLC7A4, SLC7A5, SLC7A9, SLC8A2, SLC9A2, SLC9A3, SLFN13, SLFN5, SLITRK5, SLURP1, SMARCA2, SMARCA4, SMARCA5, SMARCB1, SMARCC2, SMIM20, SMIM21, SMOC2, SMPD4, SMUG1, SNAI1, SNAPC2, SNAPC4, SNED1, SNN, SNORC, SNX15, SNX22, SNX6, SOD2, SORCS2, SOX21, SOX3, SOX7, SOX8, SPACA7, SPACA9, SPATA21, SPATA31E1, SPATA6, SPC24, SPECC1, SPEG, SPG21, SPHK1, SPINT1, SPMAP2, SPON2, SPRYD4, SPSB1, SPSB2, SPTB, SPTLC1, SPTLC2, SQSTM1, SRC, SRCAP, SREBF1, SRP68, SRPX, SSC4D, SSH3, SSR1, SSTR5, SSU72, SSUH2, SSX2, SSX7, ST3GAL4, ST6GALNAC2, ST8SIA3, STAB1, STARD8, STARD9, STK11, STK16, STK24, STK32C, STMN3, STMND1, STOM, STUB1, STX1A, STX1B, STX5, SULT2A1, SUMO3, SUN2, SUOX, SUV39H1, SYAP1, SYNC, SYNCRIP, SYNDIG1L, SYNGR3, SYNM, SYP, SYPL1, SYT14, SYT15, SYTL4, TAC4, TAF12, TAF4, TAFA5, TAGLN2, TAPBPL, TARDBP, TARM1, TAS1R3, TBATA, TBC1D10B, TBC1D2, TBC1D21, TBC1D25, TBC1D8, TBK1, TBKBP1, TBL3, TBX1, TBX15, TBX2, TBX20, TBX3, TBX4, TBXA2R, TCEA3, TCEAL2, TCEAL5, TCFL5, TCL1A, TCOF1, TECPR1, TECR, TECTA, TEK, TEKT1, TEKT4, TEKTL1, TENT4A, TERT, TESMIN, TEX14, TEX22, TFAP2C, TFDP1, TGFB1, TGOLN2, TH, THAP7, THNSL2, THOC5, THOC7, THRAP3, TIAL1, TIGD7, TIMM13, TK2, TLCD3A, TLCD4-RWDD3, TLX3, TM4SF1, TM6SF2, TM9SF4, TMBIM6, TMC4, TMCC1, TMCC2, TMCO4, TMED1, TMEM100, TMEM106A, TMEM115, TMEM121, TMEM134, TMEM151A, TMEM161A, TMEM181, TMEM184C, TMEM187, TMEM200C, TMEM201, TMEM204, TMEM208, TMEM213, TMEM221, TMEM240, TMEM250, TMEM255B, TMEM258, TMEM259, TMEM37, TMEM39A, TMEM51, TMEM52, TMEM61, TMEM67, TMEM81, TMEM82, TMEM86B, TMIE, TMIGD2, TMOD1, TMPO, TMPRSS12, TMSB15B, TMSB4X, TNFRSF11A, TNFRSF25, TNFSF12-TNFSF13, TNIP2, TNK2, TNNT3, TNRC18, TNS1, TNS2, TNS3, TOMM40L, TOP1, TOPBP1, TOR1A, TOR1B, TOR4A, TOX2, TPCN2, TPI1, TPRA1, TPRX2, TPSD1, TRAF3, TRAF6, TRAPPC2, TREX2, TRH, TRIM14, TRIM32, TRIM4, TRIM41, TRIM46, TRIM47, TRIM54, TRIM62, TRIM65, TRIM7, TRIP10, TRMT1, TRMU, TRNP1, TROAP, TRPC4AP, TRPM2, TRPM5, TRPV2, TSC22D1, TSC22D4, TSHZ1, TSHZ3, TSNARE1, TSPAN1, TSPAN11, TSPAN3, TSPAN4, TSPO, TSPYL5, TTC7A, TTLL1, TTLL12, TTLL8, TTYH2, TTYH3, TUB, TUBB8B, TUBG2, TUBGCP2, TUBGCP6, TULP1, TULP2, TUSC3, TXLNG, TXN2, TXNDC9, TXNRD1, TXNRD2, TYK2, TYMP, U2AF2, UACA, UAP1L1, UBE2I, UBE2J2, UBLCP1, UBTF, UBXN11, UCKL1, UCN, UCN2, UCP2, UHMK1, ULBP3, ULK1, ULK3, ULK4, UNCX, UNKL, UQCC4, UQCRC1, UROC1, USE1, USF2, USP20, USP6, VAMP3, VASH2, VAX1, VCP, VENTX, VIPR2, VMAC, VN1R4, VPS26C, VPS9D1, VSIG10, VSIG2, VSTM2L, VSTM4, VWA5A, VWF, WASF2, WASHC4, WBP2NL, WDFY4, WDR13, WDR18, WDR55, WDR74, WDR82, WFDC1, WIPI2, WNK3, WNT1, WNT10A, WNT10B, WNT3, WNT3A, WNT5B, WNT6, WNT7A, WNT7B, WNT9A, WNT9B, WTIP, WWC1, XAB2, XPNPEP2, XPO4, XPOT, YBEY, YIF1A, YIPF2, YWHAG, ZACN, ZBED4, ZBTB46, ZBTB7A, ZC2HC1C, ZC3H18, ZCCHC18, ZCCHC3, ZDHHC11B, ZDHHC12, ZDHHC19, ZDHHC7, ZFAND2A, ZFP3, ZFP30, ZFP36L1, ZFP36L2, ZFP92, ZFPM1, ZFYVE28, ZHX1, ZMIZ2, ZMYND19, ZNF107, ZNF114, ZNF132, ZNF135, ZNF136, ZNF157, ZNF177, ZNF205, ZNF217, ZNF223, ZNF239, ZNF248, ZNF250, ZNF251, ZNF266, ZNF268, ZNF274, ZNF277, ZNF300, ZNF302, ZNF317, ZNF320, ZNF354B, ZNF354C, ZNF37A, ZNF396, ZNF398, ZNF404, ZNF415, ZNF423, ZNF430, ZNF436, ZNF439, ZNF440, ZNF45, ZNF469, ZNF470, ZNF473, ZNF485, ZNF488, ZNF511, ZNF517, ZNF519, ZNF544, ZNF558, ZNF559, ZNF559-ZNF177, ZNF562, ZNF564, ZNF565, ZNF568, ZNF569, ZNF570, ZNF571, ZNF576, ZNF589, ZNF598, ZNF606, ZNF630, ZNF646, ZNF648, ZNF653, ZNF655, ZNF669, ZNF674, ZNF678, ZNF680, ZNF682, ZNF683, ZNF689, ZNF696, ZNF697, ZNF707, ZNF709, ZNF717, ZNF724, ZNF730, ZNF74, ZNF75A, ZNF763, ZNF764, ZNF765, ZNF768, ZNF774, ZNF777, ZNF785, ZNF790, ZNF791, ZNF813, ZNF816, ZNF827, ZNF829, ZNF83, ZNF844, ZNF845, ZNF850, ZNF853, ZNF875, ZNF880, ZNF90, ZNRF4, ZSCAN10, ZSCAN2, ZSCAN25, ZSCAN5B, ZSCAN5C, ZSWIM4, ZXDC
Column: srep22190-s2.xls-SIe_H9_DMS_ClosestGenes_2524-Unnamed_1
Caption: Supplementary Dataset 1

Genes (914): ABCA7, ABCB6, ABCC3, ABHD11, ABHD8, ABLIM2, ABTB1, ACAP3, ACD, ACOT9, ACP4, ACSL1, ACTB, ACTG1, ACTN4, ACTRT2, ADAM8, ADAMTS10, ADAMTS14, ADARB1, ADCY7, ADGRA1, ADRA2A, ADRA2C, ADSS1, AFAP1, AGA, AGAP3, AGBL2, AGO2, AGRN, AHNAK2, AIFM1, AJAP1, ALDH1A3, ALDH4A1, ALX4, AMZ1, ANGPTL6, ANKDD1A, ANKRD13B, ANO1, ANO8, AP1M2, AP2A1, AP5Z1, APC2, ARC, ARF6, ARHGAP45, ARHGDIA, ARHGEF10, ARID3A, ARRDC2, ARSA, ARSI, ARVCF, ASCL2, ATP12A, ATP2A1, ATP2B2, ATP5MC1, ATP5MC2, ATP6V1C2, ATP6V1F, ATP8B3, ATXN3L, ATXN7L3, AZU1, B3GALT6, BAIAP2, BAIAP2L1, BAP1, BCAT2, BCL6B, BCORL1, BDH1, BEX2, BHLHE23, BHLHE40, BIN1, BNC2, BRAT1, BTBD2, BUD23, C11orf24, C12orf57, C14orf180, C19orf25, C19orf33, C1QA, C1QL1, C1QTNF12, C1QTNF8, C1orf159, C2orf81, C8orf74, CA4, CABLES2, CABP1, CABP5, CACFD1, CACNA1G, CACNA1H, CACTIN, CALCOCO1, CALML4, CALML6, CALY, CAMSAP3, CAPN1, CARD10, CARMIL2, CAT, CATSPERD, CBARP, CBR3, CBX2, CBX8, CCDC124, CCDC40, CCDC8, CCKAR, CCL17, CCNP, CCT8L2, CD22, CD300A, CD7, CD72, CD81, CD82, CDC42EP1, CDKN1C, CDT1, CDX2, CELF5, CELSR3, CENPU, CES1, CETN2, CFAP410, CFD, CHID1, CHL1, CHMP6, CHRNA4, CHRNE, CHST12, CHST13, CIMAP1D, CITED4, CKAP5, CKM, CLCN4, CLCN6, CLDN3, CLEC4M, CLIC4, CLN6, CLUH, CMIP, CNNM4, CNP, CNTN2, COL18A1, COL1A1, COL27A1, COL5A1, COLGALT1, COQ9, CORO6, CPA1, CPLX3, CPSF1, CRABP1, CRAMP1, CRB2, CRELD1, CRELD2, CRIP1, CRIP2, CRK, CRTC1, CRYAA, CSNK1D, CTIF, CTU2, CWH43, CYP2A6, CYP2W1, CYP3A4, CYP3A43, CYS1, CYTH2, DACH2, DACT3, DAGLA, DAGLB, DBP, DEFB1, DEGS2, DELE1, DGAT2, DGKZ, DHH, DHX15, DIP2C, DIPK1B, DLK1, DLL1, DMBT1, DMRT2, DMTN, DNAJB5, DNAJB8, DNAJC5, DNASE2, DNLZ, DNMT3A, DNMT3B, DPM3, DPP9, DPYSL4, DUOX2, DUOXA2, DUSP29, DVL1, DYNC1LI1, DYNC2I2, EDAR, EDN2, EFCC1, EFNA2, EGLN2, EIF1AX, EIF2S1, EIF3G, ELF4, ELN, EMC6, EMP2, EN1, ENDOV, ENG, ENGASE, ENTPD2, ENTPD5, ENTPD6, EOLA1, EPN1, EPPK1, EPS8L1, ERCC2, ERVV-1, ESX1, EVA1C, EVI5L, EVX2, EXOC7, EYA2, F11, FAAP20, FADD, FAIM2, FAM174C, FAM20C, FAM241B, FATE1, FBN3, FBXL22, FBXO21, FFAR1, FGF21, FGF22, FGFR1, FGFRL1, FHOD1, FIBCD1, FIS1, FKBP11, FLNA, FLRT1, FLT4, FMN1, FOXA1, FOXC2, FOXD2, FOXF1, FOXL1, FOXN4, FOXS1, FPGS, FRMPD3, FRMPD4, FSCN1, FUT4, FUZ, GAA, GAB4, GABBR2, GADD45B, GAK, GALNT15, GALNT9, GATA2, GATA3, GATA4, GATA5, GATD3, GBA1, GBGT1, GBX2, GDF6, GDF7, GEMIN4, GGA1, GINS2, GMEB2, GMIP, GML, GNAS, GNB1L, GNG13, GPC1, GPER1, GPIHBP1, GPR50, GPR83, GPRC5C, GPSM1, GPT2, GPX4, GREM1, GRIN1, GRIN2C, GRIN2D, GRIN3B, GRTP1, GRWD1, GSE1, GSG1L, GSX1, GTF2IRD1, GTPBP3, GUCY2D, GYG2, H1-8, HAND2, HAUS8, HCFC1, HCN2, HEBP2, HID1, HM13, HMG20B, HMX1, HNRNPL, HOXA7, HOXC11, HOXD10, HOXD11, HOXD12, HOXD13, HPCAL1, HRAS, HRC, HSD17B14, HSD3B7, HSPA9, IAH1, IBA57, ICAM3, ID1, IDH3G, IFFO2, IFITM2, IFITM3, IFNGR2, IFT22, IGDCC3, IGFBP2, IGFBP6, IGSF1, IHH, IL12RB1, IL1RAPL2, IL32, INF2, INHA, INSL3, INSR, IRAK1, IRF5, IRS4, IRX4, ITGAE, ITGAM, ITGAX, ITGB2, ITPKA, JAK3, JAKMIP3, JUP, KCNAB2, KCNG1, KCNIP2, KCNJ12, KCNJ5, KCNK18, KCNQ2, KDM4A, KIAA0513, KIF26A, KIFAP3, KIRREL1, KLF11, KLF16, KLF2, KLHDC7A, KLK6, KMT5B, KRABD2, KRABD3, KRT81, KRTCAP2, LAG3, LAIR2, LASP1, LBX1, LBX2, LCE5A, LCN10, LCN2, LEF1, LFNG, LGALS3, LHFPL7, LHPP, LHX3, LHX6, LIF, LILRA4, LILRB5, LIMK1, LINGO3, LMOD1, LMTK1, LMTK3, LMX1A, LNPK, LONP1, LPAR2, LRFN2, LRP5, LRP8, LRRC25, LRRC26, LRRC41, LRRC45, LRRC8E, LRTM2, LY6H, LYL1, LYNX1, LYPD6B, MACROD1, MADCAM1, MAFA, MAFF, MAFG, MAG, MAN1C1, MAN2B1, MAPK8IP2, MARK4, MAST1, MAU2, MC2R, MC5R, MED16, MEIOSIN, MEIS1, MEIS3, MEOX1, METRNL, METTL24, MGAT5B, MICAL2, MICALL2, MIER2, MIMS1, MKNK2, MLEC, MLLT6, MMEL1, MMP15, MMP17, MNT, MOCS3, MOGAT3, MRGPRG, MRPL23, MRPL58, MRPS17, MSX1, MTG1, MTHFR, MUC1, MUC4, MUC5B, MUC8, MYDGF, MYL9, MYO1C, MYOM3, MYRF, NACC1, NACC2, NAIF1, NANOS3, NANS, NAPRT, NARF, NAT16, NCLN, NDUFS6, NDUFS7, NECTIN1, NEFH, NELFB, NEMF, NEU4, NFATC1, NFIC, NIFK, NKD2, NKIRAS2, NKPD1, NKX1-1, NKX2-5, NKX2-8, NKX3-2, NKX6-1, NKX6-2, NLRP6, NLRP9, NNAT, NOC2L, NOS3, NOTCH1, NPHP4, NPY4R, NQO1, NR2F1, NR4A1, NRBP2, NRN1, NRROS, NSDHL, NT5DC2, NTHL1, OAT, OAZ1, OBSCN, OBSL1, ODC1, ODF4, OGA, OLFM1, OLFM2, OLIG1, OLIG2, ONECUT3, OR1F1, OR2V2, OR4D9, OSBPL5, OSCAR, OSM, OSR1, OTOF, OTOP3, OTUB1, OTX2, P2RX5, P2RY11, P4HB, PABPN1L, PAK1, PANX2, PAQR4, PARD6B, PAX5, PBDC1, PCDHGC5, PCNT, PCSK4, PCSK6, PDCD1, PDE9A, PDGFB, PDZD4, PEG3, PEX10, PFKL, PGRMC1, PHACTR3, PHF21B, PHF8, PHKA2, PHPT1, PIEZO1, PIK3R3, PIK3R6, PIM2, PIM3, PIN1, PIN4, PIWIL4, PKNOX1, PKP3, PLCH2, PLD4, PLEKHA4, PLEKHG5, PLEKHH3, PLIN3, PLOD3, PLPP2, PLXDC1, PLXNA2, PLXNA3, PLXND1, PNPLA6, POLG, POLR1G, POLR2E, POLRMT, PPFIA3, PPM1F, PPP1R12C, PPP1R35, PPP6R1, PRDM15, PRDM16, PRDM8, PRKAR1B, PRKCZ, PRKD2, PROC, PROZ, PRR13, PRSS8, PRXL2B, PSAPL1, PTCH1, PTF1A, PTGES3, PTH2, PTPRM, PTTG1IP, PXDN, QSOX2, RAB11FIP4, RAB28, RAB33A, RABAC1, RABEP2, RAC1, RACK1, RAET1L, RAMP1, RAP1GAP2, RASGEF1C, RASIP1, RASSF7, RBBP4, RBM15, RBM38, RCOR1, REEP6, REM1, REXO1, RFPL2, RGCC, RGMA, RHCG, RHEBL1, RIPK4, RNF126, RNF213, RNF223, RNF4, RNPS1, ROBO3, ROBO4, RPL36, RPLP1, RRP1, RRP7A, SAMD11, SAXO4, SCARF2, SCGB2B2, SCNN1D, SCO2, SDC3, SDHC, SEC13, SECTM1, SELENON, SEZ6L2, SGCA, SH2B2, SH2D2A, SH3BP2, SH3PXD2A, SHH, SIGIRR, SIK1, SIM2, SIRT6, SIT1, SIX5, SKI, SKOR1, SKOR2, SLC12A7, SLC17A7, SLC18A2, SLC19A1, SLC25A10, SLC25A34, SLC25A39, SLC25A53, SLC26A6, SLC29A3, SLC2A1, SLC33A2, SLC34A1, SLC38A10, SLC38A12, SLC44A2, SLC45A4, SLC5A5, SLC6A18, SLC6A3, SLC7A4, SLC7A5, SLC7A9, SLC9A3, SLFN13, SLURP1, SMARCA2, SMOC2, SNAI1, SNAPC2, SNORC, SOX3, SOX7, SPACA7, SPACA9, SPEG, SPHK1, SPMAP2, SPTB, SSTR5, SSUH2, ST3GAL4, STARD8, STK11, STK16, STK32C, STMN3, STOM, STX1A, STX1B, SUMO3, SYNC, SYTL4, TAF4, TAFA5, TAGLN2, TARM1, TBATA, TBC1D25, TBX1, TBX15, TBX3, TBX4, TBXA2R, TCFL5, TECR, TEKT4, TERT, TEX22, TGFB1, TIMM13, TM6SF2, TMC4, TMEM121, TMEM201, TMEM208, TMEM213, TMEM240, TMEM250, TMEM255B, TMEM258, TMEM52, TMIE, TMPO, TMSB15B, TMSB4X, TNFRSF25, TNK2, TNRC18, TNS2, TOP1, TOR4A, TOX2, TPSD1, TRAF3, TRIM14, TRIM4, TRIM47, TRIM54, TRIP10, TRMT1, TRNP1, TSC22D1, TSC22D4, TSNARE1, TSPAN3, TSPAN4, TSPO, TSPYL5, TTLL12, TTLL8, TTYH2, TTYH3, TUB, TUBB8B, TUBG2, TULP1, TUSC3, TXLNG, TXN2, TXNRD2, TYK2, TYMP, UBE2I, UBE2J2, UBTF, UBXN11, UCKL1, UCN, ULBP3, UNCX, UQCC4, USE1, USP6, VASH2, VAX1, VENTX, VIPR2, VSTM2L, WDR18, WDR55, WDR74, WFDC1, WNK3, WNT1, WNT10A, WNT3A, WNT7B, WNT9A, WTIP, WWC1, XAB2, YIPF2, ZBTB46, ZBTB7A, ZC3H18, ZCCHC18, ZDHHC19, ZFAND2A, ZFP36L1, ZFP36L2, ZFPM1, ZFYVE28, ZNF107, ZNF205, ZNF217, ZNF320, ZNF354C, ZNF37A, ZNF423, ZNF469, ZNF511, ZNF517, ZNF562, ZNF653, ZNF683, ZNF697, ZNF724, ZNF74, ZNF763, ZNF774, ZNF791, ZNF816, ZSCAN10, ZSCAN5B, ZSWIM4
Column: srep22190-s2.xls-SIf_H7_H9_DMS_OverlapGenes_984-Unnamed_1
Caption: Supplementary Dataset 1

Genes (5): BCORL1, CAT, PLEKHH3, SDCCAG8, ZNF354C
Column: srep22190-s3.xls-SIIa_DMS_MIN25__H7_H9_11-Unnamed_1
Caption: Supplementary Dataset 2

Paper: PMC4766493
